Paper: PMC12453674
Source: Rummagene, which extracts columns of genes from supplementary tables. Genes are given as human symbols even where the study used another organism, and not in the table's order.

Column: ntaf009_suppl_supplementary_material.pdf-17-CHRNB2
Genes (7): IREB2 CHRNB2 CHRNA5 CHRNA7 CYP2B6 CHRNA4 HYKK

Column: ntaf009_suppl_supplementary_material.pdf-20-NOS1AP
Genes (16): UBE2E3 NRXN1 RABGAP1L BSN ROBO2 UBXN2A ALMS1 CCDC181 LRRN2 SCN2A CADM2 GRID2 ICA1L BEND4 STAG1 NOS1AP

Column: ntaf009_suppl_supplementary_material.pdf-21-Intergenic
Genes (16): SGCD CTTNBP2 BTN3A2 JADE2 PPP6C TENM2 CALN1 MAML3 FNIP2 SLC35G5 DPP6 CHRNB3 PDE1C SCAI SRPK2 RBM33

Column: ntaf009_suppl_supplementary_material.pdf-22-ADAMTSL2
Genes (15): SEMA6D JMJD1C SOX6 EXD2 ANK3 ANKS1B DBH RAB5B NRXN3 HMGA2 ATXN2 ZDHHC5 DRD2 KIF26A SH3PXD2A

Column: ntaf009_suppl_supplementary_material.pdf-23-CHRNA5
Genes (8): RANGAP1 TOM1L2 DCC CHRNA4 CYP2A6 CACNA1H HAS3 TBC1D22A
